Paper: PMC11658988
Source: Rummagene, which extracts columns of genes from supplementary tables. Genes are given as human symbols even where the study used another organism, and not in the table's order.

Column: fphar-15-1474768.nxml-TABLE_2-No; Table1.docx-1-No
Genes (10): F12, F10, F9, F8, F5, F7, F3, ATP5PF, F11, F2
